Paper: PMC10532385
Gene lists read by software from the paper's tables and supplementary files (Rummagene). Names were converted to human gene symbols, whatever the organism studied; row order is not kept.

Column: jcdd-10-00393.nxml--Gene_Symbol
Genes (11): CDH4, LRP2, COL3A1, CTNNB1, COL5A2, IQGAP1, COL4A1, KCNK3, NOTCH1, EPHB4, COL4A2
